Paper: PMC10172510
Gene lists read by software from the paper's tables and supplementary files (Rummagene). Names were converted to human gene symbols, whatever the organism studied; row order is not kept.

Column: Table_2.docx-0-Genes
Caption: and visualized under ultraviolet light. The primers utilized in these experiments are listed in **Supplementary Table 2**  Click here for additional data file
Genes (5): BMX, EPHX2, FCER1A, MAPK14, PAFAH2
